Paper: PMC6065387 (part 2 of 2)
Gene lists read by software from the paper's tables and supplementary files (Rummagene). Names were converted to human gene symbols, whatever the organism studied; row order is not kept.

Column: 41598_2018_29837_MOESM5_ESM.xlsx-Class1_sites_Dispase_Up-Gene_names
Caption: in the 3D-cultured samples with the D and CR methods, respectively (Fig. 4Cand Table **S4**)  Supplementary dataset4
Genes (957): AATF ABCE1 ABI2 ABL1 ABL2 ACAP2 ACIN1 ACLY ACSS2 ADAM17 ADAR ADAT1 ADGRG6 AFAP1L1 AFDN AGAP1 AGPS AHCTF1 AHNAK AHNAK2 AKAP1 AKAP10 AKAP11 AKAP12 AKAP13 AKAP9 AKT1S1 AKTIP ALDH3A2 ALDOA ALS2 AMFR AMOTL1 ANKLE2 ANKRD17 ANKS1A ANKZF1 ANLN ANXA1 ANXA2 AP3B1 APC APIP ARFGEF2 ARFGEF3 ARHGAP1 ARHGAP10 ARHGAP12 ARHGAP17 ARHGAP21 ARHGAP29 ARHGAP32 ARHGAP35 ARHGAP39 ARHGAP4 ARHGAP45 ARHGAP5 ARHGEF1 ARHGEF11 ARHGEF12 ARHGEF16 ARHGEF17 ARHGEF18 ARHGEF2 ARHGEF5 ARHGEF6 ARHGEF7 ARID3A ARK2N ARL3 ARL6IP4 ARPC5L ARRB1 ARVCF ASAP1 ASPSCR1 ATAD5 ATAT1 ATF7 ATG16L1 ATG9A ATR ATXN2 ATXN2L BAG3 BCAS3 BCL9 BCLAF1 BICD2 BIN1 BIRC6 BLTP2 BLTP3A BNIP3 BRAF BRD7 BTBD7 BTF3 C2CD2 C2CD2L C2CD4C CACTIN CAD CADPS2 CALD1 CAMK2D CAMKK2 CAMSAP1 CAMSAP2 CAMSAP3 CARHSP1 CARMIL1 CARMIL2 CARS1 CASC3 CASKIN2 CAV1 CAVIN1 CBX3 CBX8 CC2D1B CCDC6 CCDC9 CCDC97 CCP110 CCT4 CD276 CD2AP CDC20 CDC37 CDC42BPB CDC42EP1 CDC42EP3 CDC42EP4 CDCP1 CDK11B CDK12 CDK16 CDK17 CDK18 CDK9 CDKN1C CENPF CENPO CEP112 CEP135 CEP170 CEP170B CEP250 CEP43 CEP55 CETN2 CFL1 CGN CHD1L CHD4 CHD8 CHMP2B CHMP7 CHORDC1 CIAPIN1 CIC CKB CLASP1 CLASP2 CLEC16A CLIP1 CLIP2 CLK1 CLK3 CLN3 CLNS1A CLTA CLUH CNOT12 CNP CNTROB COG7 COPA CPSF3 CREBBP CRELD2 CRTC3 CSDE1 CSNK2A2 CTNND1 CTPS1 CTTN CTTNBP2NL CUL9 CWC22 CXorf38 DAB2IP DBN1 DBNL DBP DCAF15 DCBLD2 DCP1A DCP1B DCTN2 DCTPP1 DCUN1D5 DDX20 DDX23 DENND1A DENND4C DENND5A DENR DFFA DIP2B DLG5 DMTN DMXL1 DNAJC2 DOCK5 DOCK6 DOCK7 DOCK9 DPYSL2 DPYSL3 DSG2 DSN1 DSP DTD1 DTX3L DUSP9 DYNC1H1 DYNC1LI1 EAF1 EDC4 EEF1D EEF2 EFHD2 EGFR EHBP1 EHBP1L1 EIF2A EIF2B5 EIF2S2 EIF3A EIF3B EIF3H EIF4A3 EIF4B EIF4ENIF1 EIF4G1 EIF4G3 EIF5 ELF3 ELP1 EMD EML3 EML4 EMSY ENO1 EP400 EPB41 EPB41L1 EPN1 EPS15 EPS15L1 EPS8L2 ERBIN ERCC5 ERCC6L ERF ERICH1 ERRFI1 ESF1 ESYT2 EXOC1 EXPH5 EZR FAF1 FAF2 FAM117A FAM117B FAM193A FAM53C FASN FBL FBXO6 FCHO1 FCHO2 FER FGD1 FHIP1B FHOD1 FLNA FLNB FLNC FLYWCH2 FNBP1 FNBP1L FOXK1 FOXK2 FTSJ1 FXR1 GAPDH GAS2L1 GBF1 GFPT1 GFPT2 GIGYF1 GIGYF2 GIT1 GMIP GNL1 GOLGA3 GOLGA4 GPALPP1 GPHN GPRC5C GPS1 GRK2 GSS GTF2F1 GTF2I GTF3C1 GTSE1 HACD3 HARS2 HAT1 HAUS6 HBP1 HBS1L HCFC1 HDAC4 HDGF HDGFL2 HEATR5B HECTD1 HECTD4 HECW2 HELZ HERC1 HIRIP3 HMG20A HMGA1 HMGCR HMGCS1 HMGN1 HNF1B HNRNPC HNRNPD HNRNPH1 HNRNPK HNRNPR HNRNPU HNRNPUL1 HNRNPUL2 HOXA3 HS1BP3 HSF1 HSH2D HSP90AA1 HSPA4 HSPA8 HSPB1 HTT HUWE1 ILF3 ILKAP IMPDH2 INO80B INPP5F IQGAP2 IRF2BP2 IRF2BPL IRS1 IRS2 ISCU ITGA6 ITGB1 ITGB4 ITPRID2 ITSN2 JPT1 JUN KAT7 KATNIP KCTD3 KDM3B KDM5C KHNYN KHSRP KIAA0930 KIAA1217 KIAA1671 KIF13A KIF13B KIF1B KIF21A KIF5B KIFBP KLC1 KLC2 KLC3 KLC4 KLHL27 KMT2D KNL1 KPNA2 KPNA3 KRT18 KSR1 LAD1 LARP1 LARP1B LARP4B LATS2 LENG8 LEO1 LGALS1 LIMA1 LIN37 LIN54 LMNA LMNB1 LMNB2 LMO7 LRBA LRCH4 LRRFIP1 LRRFIP2 LSM12 LSR LUZP1 LYSMD2 LYST MACF1 MAD1L1 MAGED2 MAP1B MAP1S MAP2K2 MAP3K1 MAP3K11 MAP3K21 MAP3K6 MAP4 MAP7 MAP7D1 MAP7D3 MAPK13 MAPT MARCKS MARF1 MARK2 MARK3 MCF2L MCM7 MCMBP MDC1 MED1 MED12 MED13L MED14 MEF2D METTL14 METTL22 METTL3 MICAL3 MICALL1 MICALL2 MINK1 MISP MKI67 MLF1 MOCOS MOCS3 MON1A MORC2 MORC3 MPRIP MRTFA MRTFB MSH6 MSL3 MSX2 MTA1 MTCL1 MTDH MTFR1 MTFR1L MTMR12 MTMR6 MTOR MTUS1 MVD MVP MYCBP2 MYH9 MYO1C MYO9B N4BP1 NAA30 NAB2 NADK NAGK NAPRT NAV1 NBEAL2 NCAPD2 NCBP2 NCKIPSD NDRG1 NDRG2 NEK1 NEK4 NELFA NELFE NEURL4 NFATC1 NFATC2IP NFIL3 NFKB1 NFX1 NHERF1 NHSL1 NIBAN2 NIPBL NKTR NLN NLRP2 NMD3 NMT1 NPM1 NRBP1 NRDC NRF1 NSFL1C NUCKS1 NUCLEOLIN NUFIP2 NUMA1 NUMB NUP107 NUP133 NUP153 NUP160 NUP188 NUP214 NUP35 NUP50 NUP58 NUP88 NUP93 OGFR OSBP OSBPL3 OSBPL8 OTUD4 OTUD7B OXCT1 OXR1 PABIR1 PABIR2 PABPC1 PACS2 PAICS PAK4 PAK6 PALLD PALM2AKAP2 PAPOLG PARG PARN PARP1 PARP4 PARVA PATL1 PAXX PBDC1 PBRM1 PBX2 PCBP1 PCM1 PCYT1A PCYT1B PDAP1 PDCD4 PDCL PDHA1 PDLIM1 PDLIM2 PDLIM7 PEA15 PER1 PEX14 PFKFB2 PFKFB3 PGAM1 PGK1 PGM1 PGRMC2 PHACTR4 PHB1 PHF1 PHF10 PHF3 PHLDA2 PHLDB1 PHLDB2 PHRF1 PI4K2A PI4KA PI4KB PIK3C2A PIKFYVE PIP4P2 PKM PKN1 PKN2 PKP2 PKP3 PKP4 PLCB3 PLCD3 PLCG1 PLEC PLEKHA2 PLEKHA3 PLEKHG3 PLEKHG5 PLPBP PML PNKP PNN PNPLA2 POC5 POLA1 POLR1F POLR2A PPFIA1 PPFIBP1 PPID PPIG PPIP5K1 PPP1CA PPP1CB PPP1R12A PPP1R12C PPP1R13L PPP1R3D PPP2R3A PRAG1 PRDM2 PRDX6 PRKAB1 PRKAB2 PRKAR2A PRKCA PRKCD PRKCE PRKCG PRKDC PROSER2 PRP4K PRPF38A PRPF40A PRPSAP2 PRRC2A PRRC2B PRRC2C PSD3 PSIP1 PSMA2 PSMA5 PSMB6 PSMD1 PSMD2 PSME3 PSME4 PSMF1 PTCHD1 PTDSS1 PTK2 PTPN1 PTPN12 PTPN2 PTPN21 PTPN3 PUM2 PUS1 PWP1 PXN RAB3GAP1 RAB3IL1 RABEP1 RABGAP1 RAD23B RAD54L2 RAF1 RAI14 RALGPS2 RANBP3 RAP1GAP RAPGEF1 RAPGEF6 RAVER1 RB1 RBBP4 RBBP7 RBL2 RBM12 RBM14 RBM20 RBM26 RBM33 REPS1 REPS2 RFFL RFX1 RGL3 RIC1 RICTOR RIOK2 RIPK2 RNF10 RNF123 RNF213 RPL18A RPL24 RPL29 RPLP2 RPS3 RPS6KA1 RPS6KA3 RPS6KB1 RPS8 RPTOR RRBP1 RREB1 RRM2 RRP9 RSRC2 RTEL1 RTKN RUBCN RYBP SACK1B SACK1G SACK1H SAFB SAMD4B SAP130 SAP30BP SAR1A SART1 SASH1 SCAF8 SCRIB SEC16A SEC31A SENP1 SERBP1 SERINC1 SGTA SH2D3A SH2D3C SH2D4A SH2D5 SH3BP1 SH3BP4 SH3BP5L SH3KBP1 SH3PXD2A SH3PXD2B SHROOM2 SHTN1 SIPA1L2 SIPA1L3 SKA3 SKIC2 SLAIN2 SLC12A4 SLC12A6 SLC16A3 SLC23A2 SLC2A1 SLC39A7 SLC4A7 SLCO4A1 SLIRP SLK SMARCAD1 SMC4 SMCR8 SMG9 SND1 SNRNP200 SNTB1 SNX17 SNX2 SON SORBS3 SPAG9 SPEN SPR SPTAN1 SRGAP1 SRPK2 SRRM1 SRRM2 SRSF11 SRSF7 SSB SSR3 STAU2 STIM1 STIP1 STK10 STMN1 STUB1 STXBP2 STXBP5 SUGT1 SUPT16H SVIL SYNCRIP SYNE2 SYNRG SYT7 SZRD1 TACC2 TAF6 TAF7 TAGLN2 TALDO1 TANC1 TANC2 TAP1 TBC1D10B TBC1D25 TBC1D4 TBC1D5 TBC1D8 TBC1D9B TC2N TCEA1 TCF20 TCP1 TDRD7 THRAP3 THUMPD1 TIAM1 TIMELESS TIMM8A TJAP1 TJP1 TJP2 TJP3 TKT TMCC1 TMCC2 TMCC3 TMEM63B TMF1 TMX1 TNFRSF21 TNIK TOM1L1 TOMM34 TOP2B TOR4A TOX4 TPD52 TPD52L2 TPI1 TPR TRA2A TRAPPC12 TRIM25 TRIM28 TRIM3 TRIM33 TRIM47 TRIP10 TRIP12 TRMT1 TRPT1 TRRAP TSC2 TSLIG2 TTC7B TUBB TXLNG UBA1 UBAC1 UBAP2L UBE4A UBE4B UBR4 UBR5 UFD1 UIMC1 UNC45A USP10 USP15 USP16 USP24 USP6NL USP8 UTP18 VAPB VAV2 VCL VCPIP1 VGLL4 VIPAS39 VPS50 VTA1 WAC WARS1 WASL WDCP WDR26 WDR4 WDR44 WDR62 WDR77 WDTC1 WIPF3 WNK1 WRNIP1 WWC1 XPO1 XRCC5 XRCC6 XRN1 YAP1 YBX3 YRDC YTHDC1 YTHDF2 ZBTB21 ZBTB5 ZC3H11A ZC3H13 ZC3H14 ZC3H8 ZC3HC1 ZCCHC8 ZDHHC5 ZFC3H1 ZFP36 ZFP36L1 ZNF106 ZNF318 ZNF507 ZNF629 ZNF655 ZNF687 ZRANB2 ZYX

Column: 41598_2018_29837_MOESM5_ESM.xlsx-Class1_sites_Recovery_Up-Gene_names
Caption: in the 3D-cultured samples with the D and CR methods, respectively (Fig. 4Cand Table **S4**)  Supplementary dataset4
Genes (564): AAK1 ABCE1 ABCF1 ABI2 ABL1 ABR ACACA ACIN1 ACSS2 ACTL6A ADAM19 AFAP1L1 AHNAK AHNAK2 AKAP11 AKAP12 AKAP13 AKT1 AKT1S1 ALDOA ALS2 ANKRD17 ANKZF1 ANLN AP1AR AP3D1 APBB2 ARAF ARFGAP1 ARFGEF2 ARFGEF3 ARFIP1 ARHGAP1 ARHGAP10 ARHGAP11A ARHGAP12 ARHGAP21 ARHGAP23 ARHGAP29 ARHGAP32 ARHGAP35 ARHGAP4 ARHGEF11 ARHGEF16 ARHGEF17 ARHGEF18 ARHGEF2 ARHGEF5 ARK2N ARL6IP4 ARNT ASPSCR1 ATAT1 ATG16L1 ATG9A ATP5F1A ATXN2L BAG3 BAIAP2 BAIAP2L1 BCLAF1 BEGAIN BICD2 BIN1 BRF1 BRI3BP BRSK1 BRSK2 BTF3 C1orf116 CAD CAMKK2 CAMSAP1 CAMSAP2 CAMSAP3 CARHSP1 CARMIL1 CARMIL2 CASKIN2 CBARP CCDC167 CCT4 CCT8 CDC42BPA CDC42EP3 CDCA2 CDCA3 CDK16 CDK17 CDK18 CDKN1C CEP112 CEP135 CEP170 CEP250 CEP43 CEP89 CFAP97 CFL1 CHORDC1 CIAPIN1 CIC CKB CLASP1 CLASP2 CLIP2 CLNS1A CLTC CNOT12 COL19A1 COPA CRTC3 CRYBG3 CTNND1 CTPS1 CTR9 CTTN CTU2 DBNL DBP DCAF10 DCAF15 DCP1A DCTPP1 DDX41 DENND1A DENND4C DFFA DIP2B DLG5 DLGAP4 DOCK5 DOCK7 DOCK9 DPH7 DYNC1H1 DYNC1LI1 EAF1 EEF1D EEF2 EEF2K EFHD2 EHBP1L1 EIF2A EIF4EBP1 EIF4ENIF1 EIF4G1 EIF5B ELK1 EME1 EML4 ENO1 EPS15 EPS8 ERC1 ERF ERRFI1 EXOC7 EZR FAF1 FAM117A FAM117B FAM53B FAM53C FASN FCHO1 FCHO2 FGD1 FHIP1B FKBP1A FLII FLNB FNIP1 FOXK2 FOXO3 GAPDH GAPVD1 GAS2L1 GFPT1 GIT1 GMIP GPALPP1 GPHN GPRC5A GRB7 GSK3B GSS GTF2F1 H4C1 HAUS6 HDAC4 HECTD4 HJURP HMGA1 HMGB1 HMGCS1 HNF1B HNRNPR HNRNPUL2 HSF1 HSH2D HSP90B1 HSPB1 HSPD1 HSPH1 HTT HUWE1 ILKAP INPP5F INTS1 IQSEC2 IRF2BPL IRS1 IRS2 ISCU ITGB4 ITPRID2 ITSN2 KANK2 KATNIP KDM1A KDM3B KDM5C KIF1B KIF1C KIF21A KIF21B KIF5B KIFBP KLC1 KLC2 KLC3 KLC4 KLHDC4 LARP1 LARP1B LARP6 LATS2 LDLRAP1 LGALS1 LMNA LRBA LRCH3 LRRFIP1 LSR LUC7L2 LYSMD2 MACIR MAP1A MAP1S MAP2K2 MAP3K1 MAP3K2 MAP3K20 MAP3K21 MAP3K7 MAP4 MAP4K5 MAP7 MAP7D1 MAP7D3 MAPK13 MAPT MARCKS MARF1 MARK2 MARK3 MARK4 MCM7 MDC1 MEF2D MELK MET METTL14 MICALL1 MICALL2 MINK1 MISP MOCOS MOCS3 MSH6 MTCL1 MTMR12 MTMR6 MTUS1 MVD MVP MYO9B NAA30 NAB2 NADK NAGK NAPRT NAV1 NBEAL2 NCKAP5L NCKIPSD NDRG1 NDRG2 NEDD4L NELFA NEURL4 NFATC1 NFIL3 NHSL1 NHSL3 NIBAN2 NIPBL NLN NOB1 NOTCH2 NPM1 NR4A2 NSFL1C NT5C NUAK1 NUCKS1 NUCLEOLIN NUMA1 NUMB NUP93 OGFR OSBP OSBPL10 OSBPL11 OSBPL7 OTUD4 OXR1 PABIR1 PABIR2 PABPC1 PAICS PAK4 PARD3 PARP4 PCBP1 PCYT1A PDCL PDLIM2 PDZD8 PFKFB2 PFKP PGAM1 PGK1 PGRMC2 PHACTR4 PHC2 PHF10 PHF3 PHKB PHLDB2 PHRF1 PIK3C2A PIK3C2B PKM PKN2 PKN3 PKP3 PLCG1 PLEC PLEKHA1 PLEKHA2 PLEKHG3 PLEKHO2 PLPBP PNPLA2 POLR1G PPFIA3 PPFIBP1 PPHLN1 PPIP5K2 PPP1R12A PPP1R13L PPP1R3D PPP2R5D PPP6R2 PRAG1 PRDX3 PRDX6 PRKAR2A PRKD2 PROSER2 PRP4K PRPSAP2 PRRC2A PRRC2B PRRC2C PSD3 PSMA2 PSMF1 PSRC1 PTK2 PTPN12 PTPN21 PTPN3 PTPN6 PUM1 PXN R3HCC1 R3HDM1 RAB12 RABEP1 RAD54L2 RAF1 RALGPS2 RAP1GAP RAPGEF1 RAPGEF6 RBL2 RBM27 RBM7 RBMX RBMXL1 RELCH REPS1 RIC1 RICTOR RIN1 RIPK2 RNF10 RNF113A RNF169 RNF31 RPGR RPL13 RPL15 RPL29 RPL3 RPL34 RPS10 RPS13 RPS2 RPS6 RPS6KA1 RPS6KA3 RPS8 RRBP1 RSBN1 RTKN RUBCN RYBP SASH1 SCRIB SCRN2 SEC31A SEMA4B SENP2 SGTA SH2D3A SH2D3C SH2D4A SH2D5 SH3BP1 SH3BP4 SH3BP5L SH3KBP1 SH3PXD2A SHC1 SHROOM2 SKIC2 SKP1 SLC12A6 SLC4A7 SLC7A6OS SLCO4A1 SLK SLTM SMARCC1 SMCR8 SNX1 SNX2 SOS1 SP4 SPAST SPATS2L SPECC1 SPR SPTBN1 SRRM1 SRRM2 SRSF6 SSH1 SSH3 STEAP1 STK10 STK39 STMN1 STXBP2 SYBU SYNCRIP SYNJ1 SZRD1 TALDO1 TANC1 TANC2 TANK TBC1D1 TBC1D10B TBC1D25 TBC1D2B TBC1D4 TBC1D9B TC2N TCF12 TIAM1 TJAP1 TJP3 TKT TMCC2 TMCC3 TMF1 TNIK TOM1L1 TOMM34 TPD52 TPI1 TRA2A TRAFD1 TRAPPC12 TRIM28 TRIM47 TRIM7 TRIP10 TRMT1 TTBK2 TUBB UBA1 UBE2O UBR4 UCKL1 UNK URI1 USB1 USP15 USP24 USP6NL USP8 VAV2 VCAN VCL VCPIP1 VIPAS39 WARS1 WASL WDCP WDHD1 WDR44 WDR62 WDR77 WDTC1 WIPF3 WNK1 WWC1 XRCC5 YAP1 YJU2 YRDC ZC3HAV1 ZFP36 ZFPM1 ZKSCAN1 ZNF318 ZNF655 ZYX

Column: 41598_2018_29837_MOESM5_ESM.xlsx-Class1_sites_Dispase_Only-Gene_names
Caption: in the 3D-cultured samples with the D and CR methods, respectively (Fig. 4Cand Table **S4**)  Supplementary dataset4
Genes (945): AARS1 AASDH ABCE1 ABL1 ACACA ACD ACLY ACOT7 ACSL3 ACSL4 ACSS2 ADM AFDN AFF4 AFTPH AGAP2 AGPS AHCTF1 AHCY AHDC1 AHNAK AHNAK2 AHSA1 AIMP1 AK1 AKAP10 AKAP11 AKAP12 AKAP13 AKR7A2 AKT1S1 AKT2 ALDOA ALDOC ALKBH2 ALKBH5 AMPD2 ANAPC1 ANKHD1 ANKS1A ANLN ANXA1 ANXA3 ANXA5 AP3S1 APBB2 APC ARAF ARAP1 ARCN1 ARFGAP1 ARFGEF2 ARFGEF3 ARHGAP1 ARHGAP10 ARHGAP21 ARHGAP23 ARHGAP29 ARHGAP32 ARHGAP35 ARHGAP45 ARHGDIA ARHGEF1 ARHGEF11 ARHGEF12 ARHGEF17 ARHGEF2 ARHGEF28 ARHGEF40 ARHGEF5 ARID1A ARID1B ARK2N ASAP1 ASCC2 ATF3 ATG16L2 ATG2B ATIC ATP6V1G1 ATRIP ATXN2 BAIAP2 BAIAP2L1 BAZ2A BCAR1 BCAR3 BCL10 BCL3 BCL9L BCLAF1 BICD2 BIRC6 BLOC1S4 BLOC1S5 BLTP3B BLVRA BNIP3 BRAF BRD1 BRSK1 BUD13 C10orf88 C11orf68 C1orf226 C1orf52 C2CD5 C8orf33 C8orf58 CALD1 CAMSAP1 CAMSAP2 CAMSAP3 CANX CAPN1 CAPRIN2 CARMIL1 CASK CAST CAT CBL CBX5 CC2D1A CCAR1 CCAR2 CCDC73 CCDC88C CCNO CCT3 CD2AP CDC25C CDC42EP2 CDC42EP4 CDK1 CDK14 CDK16 CDK17 CDR2L CDV3 CENPT CEP170 CEP170B CEP55 CERT1 CHD1 CHD2 CHD4 CHEK1 CHMP1A CHORDC1 CHUK CIC CIT CKB CLASP1 CLASP2 CLDN7 CLIP1 CLIP2 CLK3 CLTC CMSS1 CNNM3 CNOT12 CNOT4 COG1 COG5 COPA COPG1 CPNE3 CRACD CRK CRTC2 CRTC3 CSDE1 CSE1L CSNK2A1 CTDP1 CTPS1 CYLD DAB2IP DALRD3 DCLK2 DDHD1 DDI2 DDX55 DFFA DGKZ DHCR7 DHRS11 DHX34 DHX9 DIP2B DIS3L2 DLGAP4 DLGAP5 DMWD DMXL1 DMXL2 DNAJB4 DNAJC9 DNMT1 DNPH1 DOCK5 DOCK7 DPH2 DSP DSTN DTNBP1 DUS2 DUSP9 DYNC1I2 DYNC1LI1 EDC4 EEA1 EEF1B2 EEIG2 EFR3A EGFR EHD1 EIF2A EIF2S1 EIF3B EIF3J EIF4B EIF4ENIF1 EIF4H EIF5B ELFN2 EMD EML1 EML3 ENO1 EPHA2 EPRS1 EPS15 ERBIN ERCC6L ERF ERGIC2 ERRFI1 EXOC2 EXOC6 EZR FAM110C FAM117A FAM117B FAM193B FAM91A1 FARP1 FASN FBH1 FBRS FBXL19 FBXO38 FBXO4 FBXO41 FBXO42 FBXW9 FCHSD2 FEN1 FER FGD1 FGD4 FGD6 FHDC1 FHIP1A FHOD1 FKBP3 FKBP4 FLNA FLNB FMNL2 FNIP1 FNTA FOXK1 FRK FSCN1 GAB1 GAB2 GAPVD1 GAREM1 GART GAS2L1 GCC1 GEMIN6 GEMIN8 GFER GFUS GIGYF1 GINS2 GMIP GNL1 GOLGA3 GOLGA5 GOLGB1 GOT2 GPATCH2 GPBP1L1 GPI GPR108 GPSM1 GRAMD2B GRIPAP1 GSDMD GSK3A GSR GTF2E2 GTF3C1 GYS1 H1-0 HARS1 HAUS7 HCK HEBP2 HECA HECTD4 HELZ HERC1 HIRIP3 HIVEP2 HMCES HNRNPA3 HNRNPLL HNRNPU HNRNPUL2 HOOK2 HOOK3 HS1BP3 HSP90AA1 HSP90AB1 HSPA4L HSPA8 HSPB1 HSPBP1 HTATSF1 HUWE1 HYCC1 IGF2BP2 IGF2BP3 IL1RAP ILF2 IMPDH1 INPP5E INPP5F INTS1 IQSEC2 IRF2BP1 IRF2BPL IRF6 IRS1 IRS2 ITGB4 ITPK1 ITPRID2 ITSN2 IVNS1ABP JPT1 KANK1 KANK3 KATNA1 KATNIP KAZN KDM3A KDM3B KDM4B KDM5C KHDC4 KHSRP KIAA1217 KIAA1671 KIF13B KIF1B KIF20B KIF2C KIF4A KLC2 KLC3 KLC4 KLHDC4 KMT2D KPNB1 KSR2 L3MBTL2 LAD1 LARP1 LARP4B LASP1 LDHA LEMD3 LGALSL LIG1 LIMD1 LIPE LMO7 LPGAT1 LRBA LRMDA LRRC47 LRRFIP1 LSR LTV1 LUZP1 LYSMD2 MADD MAGEB2 MAGI3 MAML1 MAP1B MAP1S MAP2 MAP2K2 MAP2K4 MAP2K7 MAP3K20 MAP3K21 MAP3K3 MAP3K5 MAP4 MAPK6 MAPKAPK5 MAPKBP1 MAPRE1 MAPT MARF1 MARK2 MARK3 MARVELD3 MAST1 MCC MCM3AP MCRIP2 MDC1 MEF2A MEF2D MEPCE MIA2 MICAL1 MICAL2 MICALL1 MINK1 MKI67 MLF2 MLXIP MOCS2 MOCS3 MPZL1 MRTFB MSN MTCL1 MTDH MTMR1 MTMR12 MTMR14 MTUS1 MYCBP2 MYH14 MYH9 MYO3B MYO9A MYO9B NACA NANS NAPRT NARS1 NASP NAV3 NBEAL2 NCAPG NCAPH NCKAP5L NCOR2 NDEL1 NDRG1 NEK1 NEK4 NEK9 NET1 NFATC1 NFATC2 NFATC4 NFIB NFIL3 NFKB2 NFX1 NHERF1 NHERF2 NHSL1 NIBAN1 NISCH NMT1 NOB1 NOTCH2 NPEPPS NPLOC4 NPM1 NR3C1 NRBP2 NSFL1C NSMCE4A NSUN2 NUCLEOLIN NUDC NUMA1 NUMB NUMBL NUP107 NUP214 NUP35 NUSAP1 OGFR OPLAH OPTN OSBP OSBPL10 OSBPL11 OSBPL8 OSBPL9 OSTF1 OTUD7B PABIR2 PABPC4 PAFAH1B1 PAICS PAK1 PAK4 PALD1 PALLD PALM PARD3 PARP1 PARP4 PCBD1 PCIF1 PCLO PCM1 PCNP PCYT1A PDAP1 PDCL PDE12 PDE3B PDE4A PDLIM5 PDS5B PDZD8 PEBP1 PEPD PER1 PEX13 PEX19 PFAS PFKFB3 PFN1 PGAM1 PHF1 PHF20 PHGDH PHKA1 PHKA2 PHLDA2 PHLDB1 PHLPP1 PIK3AP1 PIK3R4 PINX1 PITPNC1 PKM PKN1 PKP2 PKP3 PKP4 PLA2G4A PLCB3 PLCH1 PLD1 PLEC PLEKHA1 PLEKHA2 PLEKHF2 PLEKHG1 PLEKHG4 PLIN3 PLPP3 PNKP PNPO POLA1 POLDIP3 POLI POLR1C POLR2A PPA1 PPFIA1 PPFIBP1 PPIL4 PPIP5K2 PPP1R12A PPP1R12B PPP1R12C PPP1R13L PPP1R14C PPP1R3D PPP2R1A PPP6R2 PPP6R3 PRAG1 PRC1 PRDX1 PRDX5 PREP PRKAA2 PRKACB PRKCD PRKCH PRKDC PRMT2IP PROS1 PROSER2 PRRC2A PRRC2C PSMA1 PSMB1 PSMB10 PSMD2 PSMD8 PSME4 PTBP1 PTGES2 PTGES3 PTGR2 PTMA PTMS PTPDC1 PTPN12 PTPN6 PUS1 PXN RAB11FIP1 RABEP1 RABGEF1 RAD54L2 RAI14 RALGAPA1 RALGAPB RALGPS2 RANBP2 RANBP3 RANBP9 RAP1GAP2 RAP1GDS1 RAPGEF1 RAPGEF6 RAPH1 RASAL2 RASSF1 RASSF6 RAVER1 RBL2 RBM15 RBM7 RBMX2 RC3H2 REEP3 RELB RELCH REPS1 RERE RFC2 RGL3 RHBDF2 RHPN2 RIC1 RICTOR RILPL1 RIN1 RIOK2 RIPK2 RMC1 RNF10 RNF11 RNF139 RNF169 RNF216 RNPEP ROCK1 ROCK2 RPA1 RPAP2 RPAP3 RPL28 RPL29 RPL31 RPL35 RPLP2 RPS2 RPS20 RPS26 RPS3A RPS6KA1 RPS6KA3 RPS6KA4 RPS6KB1 RPTOR RRAGC RRM2B RUSC2 SACK1B SACK1H SAFB SAMHD1 SAMM50 SASH1 SAV1 SBF1 SCRIB SCYL1 SEC16A SEC22B SEC24D SEC31A SEC61B SEPHS1 SF3B1 SFSWAP SH2B1 SH3BP1 SH3GL1 SH3KBP1 SH3PXD2A SH3PXD2B SH3RF1 SHANK2 SHB SHC1 SHKBP1 SHROOM1 SHROOM2 SHROOM3 SHTN1 SIN3A SIPA1 SIPA1L2 SKA3 SLAIN2 SLC12A2 SLC16A3 SLC1A5 SLC2A1 SLC30A1 SLC45A1 SLCO4A1 SLK SMTN SND1 SNIP1 SNRNP70 SNX12 SNX17 SNX2 SNX3 SNX4 SORBS1 SORBS3 SOS1 SOWAHB SOWAHC SPAG7 SPAG9 SPATS2 SPECC1 SPEG SPICE1 SPIDR SPINDOC SPIRE2 SPTBN1 SRC SRCIN1 SRGAP1 SRGAP2 SRP19 SRPRA SRRM1 SRRM2 SRSF10 SRSF4 SRSF7 STARD13 STAT1 STBD1 STIM1 STIP1 STK3 STK39 STK4 STMN1 STRAP STRIP1 STRN STRN4 STX16 STX6 SUGT1 SVIL SYNJ2 TAB3 TACC2 TACC3 TAF15 TANC2 TAOK2 TAOK3 TARS1 TAX1BP3 TBC1D1 TBC1D14 TBC1D16 TBC1D17 TBC1D22A TBC1D23 TBC1D4 TBC1D5 TBC1D8B TBC1D9B TBCB TBCC TBKBP1 TCEA1 TCF25 TES TESK2 TEX2 TGFB1I1 THOC1 THRAP3 TJP1 TJP2 TJP3 TKT TLK1 TLK2 TLN1 TMC5 TMEM102 TMEM134 TMEM45A TMF1 TMSB4X TNFAIP3 TNFRSF10A TNFSF9 TNIP1 TNK2 TOM1 TOMM22 TP53BP1 TPD52L2 TPI1 TPR TRAPPC14 TRAPPC8 TRIM25 TRIM28 TRIM36 TRIO TRIOBP TRIP10 TRIP12 TRIP6 TRMT10A TRMT44 TRMT5 TSC2 TSG101 TSNAX TTC3 TTC39B TTK TTLL12 TUT4 TUT7 TXNL1 TXNRD3 UBA1 UBAP1 UBAP2L UBE2J1 UBE2O UBE4B UBR4 UBR5 UFD1 UGDH UNK UPP1 USO1 USP10 USP11 USP34 USP43 USP47 USP54 UTP14A UTP25 VCL VCP VCPIP1 VIPAS39 VPS13D WBP4 WDCP WDR1 WDR20 WHRN WIPF3 WNK1 WNK2 WRAP53 WRAP73 WWC1 XPC XPNPEP1 XRCC1 XRCC4 XRCC5 XRCC6 XRN2 YAP1 YTHDC2 YWHAZ ZBTB41 ZC2HC1A ZC3H13 ZC3HAV1 ZDHHC23 ZDHHC5 ZFP36 ZFP64 ZNF280C ZNF318 ZNF622 ZNF628 ZNF780A ZNRF2 ZZEF1

Column: 41598_2018_29837_MOESM5_ESM.xlsx-Class1_sites_Recovery_Only-Gene_names
Caption: in the 3D-cultured samples with the D and CR methods, respectively (Fig. 4Cand Table **S4**)  Supplementary dataset4
Genes (868): AARS1 AASDH ABI2 ABL1 ACAP2 ACAT1 ACLY ACTN4 ACTR10 ADM AFDN AFF4 AFG2B AGAP1 AGAP2 AHCTF1 AHCY AHNAK AHNAK2 AHSA1 AIMP1 AIMP2 AKAP10 AKAP12 AKAP13 AKR7A2 AKT1 AKT2 ALDOA ALDOC ALMS1 ALS2 ALYREF ANAPC1 ANKHD1 ANKRD17 ANKS1A ANLN ANO1 ANXA1 ANXA11 ANXA2 ANXA3 ANXA5 AP2M1 APBB2 APC APMAP ARAF ARAP3 ARCN1 ARFGAP1 ARFGEF3 ARHGAP21 ARHGAP29 ARHGAP32 ARHGAP35 ARHGAP39 ARHGAP45 ARHGEF17 ARHGEF2 ARHGEF26 ARHGEF3 ARHGEF40 ARHGEF5 ARID1B ARK2N ARL2BP ARPC1B ARPC5 ASAP1 ATG16L2 ATP5F1A ATP5F1B ATP5MG ATP5PO AZI2 BAD BAIAP2 BAZ2A BCAR3 BCAS3 BCLAF3 BEGAIN BICD2 BIRC6 BLOC1S4 BLVRA BRD1 BSG BTBD7 BUD13 C11orf68 C1orf116 C1orf226 C2CD2 C8orf58 CACYBP CALD1 CALR CAMKK1 CAMSAP1 CAMSAP2 CAMSAP3 CANX CAP1 CAPN1 CAPN15 CAST CBARP CBFA2T2 CBX5 CCAR2 CCDC6 CCDC82 CCDC88A CCDC88C CCDC9 CCNL1 CCT2 CCT3 CCT4 CCT5 CCT6A CCT8 CD40 CD44 CDC20 CDC23 CDC25C CDC42EP1 CDC42EP4 CDC5L CDK12 CDK13 CDK16 CDK17 CDKN2AIP CDV3 CEP128 CEP170 CEP170B CEP55 CFAP36 CFL1 CHD1 CHORDC1 CIAPIN1 CIBAR1 CKB CLASP1 CLASP2 CLCN2 CLIC1 CLINT1 CLIP2 CLIP4 CLTC CNOT12 CNOT4 COG5 COPA CRABP2 CRTC2 CRTC3 CS CSDE1 CSE1L CTTN CYFIP1 DALRD3 DBNDD1 DCBLD2 DCLK2 DCUN1D4 DDX17 DDX50 DHRS11 DHX9 DIP2B DIS3L2 DLG1 DLG5 DMXL1 DNAJB1 DNMT1 DOCK1 DOCK7 DOP1A DOP1B DPH2 DROSHA DSG2 DSP DTNBP1 DUS3L DUSP9 DVL1 DYNC1I2 EDC4 EEF1B2 EEF1D EEF1G EEF2 EFHD2 EFR3A EGFR EHBP1 EHBP1L1 EIF2AK4 EIF2B4 EIF2S2 EIF3B EIF3C EIF3I EIF4A3 EIF4B EIF4G1 EIF4H EIF5 ELF4 ELFN2 EML3 ENAH ENO1 ENO2 ENSA EPB41 EPS8 ERBIN ERGIC2 ERMP1 ERO1A ERP29 ERRFI1 EXOC1 EXOC2 EXOC4 EXOC6 EXOC8 EXOSC10 EZR FAM110C FAM117B FAM53B FAM53C FASN FBH1 FBXL19 FBXW9 FCHSD2 FEN1 FERMT2 FGD6 FHOD1 FHOD3 FLNA FMNL2 FOXK1 FOXO3 FRA10AC1 FRMD8 FSCN1 FXR1 FZR1 GAB1 GAB2 GAPDH GAPVD1 GAREM1 GARNL3 GART GAS2L1 GDI2 GEMIN6 GIGYF1 GIT1 GLI2 GMIP GMPR2 GNL1 GOLGA5 GOLGB1 GPBP1L1 GPHN GPI GPR108 GPSM1 GPX1 GRB7 GRN GSR GSTP1 GTF3C1 GTPBP1 GTSE1 GTSF1 H1-0 H4C1 HARS1 HAUS6 HDAC4 HDDC2 HDIP1 HEATR5B HEBP2 HERC1 HIVEP2 HMGA1 HMGB2 HMMR HNRNPA1 HNRNPK HNRNPM HNRNPU HOOK3 HP1BP3 HSP90AA1 HSP90AB1 HSP90B1 HSPA4 HSPA5 HSPA8 HSPB1 HSPBP1 HSPD1 HSPE1 HUWE1 HYCC2 IGBP1 ILF2 ILF3 IMMT IMPDH1 INAVA INO80C INPP5E INPP5F IRF2BP1 IRF2BP2 IRF6 IRS1 IRS2 ITGB4 ITGB6 IVNS1ABP JPT1 KANK1 KAT7 KAZN KCTD3 KDM4B KHDRBS1 KHSRP KIAA1217 KIF13B KIF1B KIF21A KIF23 KLHDC4 KMT2A KNL1 KRT18 KSR2 LAD1 LAMB1 LAMC1 LARP4B LARP7 LASP1 LATS1 LBR LDHA LDHB LGALS1 LIG1 LIMS1 LMNA LMNB2 LPGAT1 LPIN1 LPIN3 LRRC47 LSR LTA4H LTBP4 LUC7L LYAR MADD MAGEB2 MAGI3 MAP1A MAP1B MAP1S MAP3K20 MAP3K21 MAP3K3 MAP4 MAP4K3 MAP7 MAP7D1 MAPK6 MAPKBP1 MAPT MARK2 MARK3 MAST3 MAVS MBD1 MCM3 MCRIP2 MDC1 MDH1 MDH2 MED13 MEF2D MFHAS1 MICAL1 MICAL3 MICALL1 MIDEAS MLLT6 MLX MOCS2 MPHOSPH8 MRPL19 MRTFA MSN MTCL1 MTHFD1 MTMR12 MVD MYH14 MYH9 MYO1C MYRF NACA NAMPT NANS NASP NAV3 NBEAL2 NCBP1 NCKAP5L NCOR2 NDRG1 NEDD4L NELFA NEO1 NET1 NFATC2 NFATC4 NFKB1 NFKB2 NFX1 NHSL3 NIBAN1 NID1 NIPSNAP2 NKTR NPEPPS NPLOC4 NR3C1 NRBP2 NSFL1C NUCLEOLIN NUDC NUDT5 NUDT9 NUMA1 NUP107 NUSAP1 NUTF2 OPLAH OPTN OSBPL10 OSBPL8 P4HA1 P4HB PA2G4 PABIR2 PACS1 PAFAH1B2 PAICS PAK4 PALLD PARD3 PARK7 PARP1 PARP4 PASK PCBD1 PCBP1 PCIF1 PCLO PCNA PCNP PDAP1 PDE12 PDE4A PDIA3 PDIA4 PDIA6 PDLIM7 PDP1 PEBP1 PFKP PGAM1 PGD PGK1 PHACTR4 PHB2 PHF1 PHF20 PHF23 PHGDH PHLDB1 PHLPP1 PHLPP2 PHPT1 PI4KA PIK3R2 PIMREG PITPNC1 PJA1 PKM PKN1 PKN2 PKP2 PKP3 PKP4 PLCB3 PLCG1 PLCL2 PLEC PLEKHA2 PLEKHA7 PLEKHF2 PLEKHG1 PLEKHG4 PLIN3 PLS3 POLR1C POLR3C PPA1 PPAT PPHLN1 PPIA PPIL6 PPIP5K2 PPME1 PPP1R12A PPP1R13L PPP1R3E PPP1R8 PPP2R5A PPP2R5B PPP6R3 PRAG1 PRC1 PRDX1 PRDX2 PRDX3 PRDX5 PREP PRKDC PRMT2IP PROS1 PROSER2 PRRC2A PRRC2B PRRC2C PSMB1 PSMB10 PSMB6 PSMC2 PSMD1 PSMD14 PSMD2 PSMD3 PSMD8 PSME4 PSMG1 PTBP1 PTGES3 PTGR2 PTMA PTMS PTPN12 PTPN14 PTPRK PXN RAB7A RABEP1 RABGEF1 RACK1 RAD54L2 RAI14 RALGPS2 RAN RANBP2 RANBP9 RAPGEF1 RAPGEF5 RAPGEF6 RAPH1 RARS1 RASAL2 RASSF2 RASSF8 RBBP6 RBM7 RC3H1 RC3H2 RELB RERE RFWD3 RHPN2 RICTOR RIN1 RIPK1 RIPK2 RNASE7 RNF10 RNF169 ROCK1 ROCK2 RPL11 RPL13 RPL14 RPL15 RPL17 RPL18 RPL18A RPL19 RPL22 RPL23 RPL23A RPL24 RPL27A RPL28 RPL29 RPL3 RPL30 RPL31 RPL35A RPL5 RPL7 RPL8 RPL9 RPS11 RPS13 RPS14 RPS15A RPS16 RPS18 RPS2 RPS20 RPS21 RPS26 RPS28 RPS3 RPS3A RPS4X RPS5 RPS6KA1 RPS6KB1 RPS7 RPS8 RPSA RPTOR RRM1 RSBN1 RTTN RUVBL1 S100A11 S100A14 S100A16 SACK1B SAFB SAP30L SASH1 SASS6 SAV1 SBNO1 SCD SCLY SCRIB SDHA SEC13 SEC14L2 SEC16A SEC24D SEMA4B SEPSECS SET SF3B1 SF3B3 SFN SFSWAP SFXN1 SFXN3 SH2B2 SH2D4A SH3BP5L SH3GL1 SH3KBP1 SH3PXD2A SH3PXD2B SH3RF1 SHB SHC1 SHMT2 SHROOM2 SHROOM3 SHTN1 SIPA1 SIRPA SLC16A3 SLC17A5 SLC25A3 SLC2A1 SLC35F3 SLC45A1 SLCO4A1 SLK SLTM SLX9 SMARCC2 SMG9 SMS SMTN SNIP1 SNRPD2 SNRPD3 SNU13 SNW1 SNX17 SNX19 SNX2 SNX3 SNX4 SOS1 SOWAHB SOWAHC SPAG9 SPECC1 SRCIN1 SRRM1 SRRM2 SRRT SRSF10 SRSF11 SRSF3 SRSF7 SSH2 SSH3 STARD13 STAT1 STMN1 STMN2 STRN4 STX7 SYNJ2 TAB3 TACC3 TANC1 TANC2 TANK TAOK2 TARBP2 TARDBP TBC1D1 TBC1D14 TBC1D22A TBC1D4 TBC1D8B TBC1D9B TBKBP1 TCEA1 TCF12 TCF20 TCP1 TELO2 TESK2 TET2 TEX2 THRAP3 TJP2 TKT TMEM102 TMEM263 TMEM45A TNFAIP3 TNIP1 TNK2 TNS3 TNS4 TPD52 TPD52L2 TPI1 TRAFD1 TRAP1 TRAPPC14 TRIM3 TRIM32 TRIM36 TRIM46 TRIO TRIOBP TSG101 TTLL12 TUBA4A TUFM TUT4 TUT7 TWF1 TXN UBA1 UBA2 UBAP2 UBE2M UBR4 UBXN7 ULK2 ULK3 UMPS UNG UPP1 USP10 USP20 USP47 USP6NL VASP VCL VCP VDAC1 VDAC2 VGLL4 VPS28 WDCP WDR11 WDR59 WIPF3 WNK1 WRAP53 WWC1 XPNPEP1 XRCC5 XRCC6 YEATS2 YJU2 YTHDF2 YWHAE YWHAQ YWHAZ ZC3H12C ZC3H13 ZC3H14 ZDHHC5 ZFP36 ZFP36L1 ZFP36L2 ZIC5 ZNF827 ZNRF2 ZYX ZZZ3
